Paper: PMC4365818
Gene lists read by software from the paper's tables and supplementary files (Rummagene). Names were converted to human gene symbols, whatever the organism studied; row order is not kept.

Column: v1.xml-Table_I-Gene_symbol
Genes (15): MAGEB4, MAGEA3, AKAP4, CTAG1B, SSX1, MAGEA4, CTAG2, MORC1, TSPY1, MAGEC1, TTK, SSX2, MAGEA9, MAGEA6, NOL4

Column: v1.xml-Table_II-Gene
Genes (18): CFLAR, C4A, ANKRD45, AURKA, AKAP4, TEX14, MAGEA12, LUZP4, CST3, FANCI, MAGEB3, MAGEA3, MAGEB2, DDX43, RRM2, PRAME, SSX2, ELOVL4
